Paper: PMC8526025
Source: Rummagene, which extracts columns of genes from supplementary tables. Genes are given as human symbols even where the study used another organism, and not in the table's order.

Column: TEMI_A_1977590_SM2597.doc-1-Gene_Name
Caption: Supplemental_Information.doc  Click here for additional data file
Genes (16): HNRNPA1 HNRNPA2B1 HNRNPD HNRNPH1 HNRNPU HSP90AB1 IGF2BP1 IGF2BP2 IGF2BP3 PUF60 RALY RBMS2 SART3 SFPQ STRAP SYNCRIP
